Paper: PMC12274625
Source: Rummagene, which extracts columns of genes from supplementary tables. Genes are given as human symbols even where the study used another organism, and not in the table's order.

Column: 41526_2025_508_MOESM1_ESM.pdf-2-TF_23
Genes (23): PLK1, SOX2, CDKN1A, CTNNB1, CDK4, SMAD3, BMP2, TNF, USF1, BRCA1, CCND1, TP53, SP1, RPA1, HIF1A, CEBPB, MYCN, NOTCH3, EP300, SRF, SIRT1, HDAC1, SMAD4

Column: 41526_2025_508_MOESM1_ESM.pdf-2-Unnamed_0
Genes (37): CDK1, PDPN, PERP, CD40, FDXR, RNF7, SYK, GLS2, CD27, LYN, GP6, FYN, EXO1, BUB1, AEN, BTG3, DDB2, ASPM, BAX, BIRC5, VWCE, BBC3, MLC1, CD70, DR1, CTNS, POLH, CD8A, CDC45, XPC, PLK2, MDM2, YBX2, EI24, PCNA, CD4, BZW2

Column: 41526_2025_508_MOESM1_ESM.pdf-2-Unnamed_1
Genes (34): APOBEC3H, H4C8, ALKBH3, GADD45A, ZNF598, TNFRSF4, PCLAF, ALCAM, APOBEC4, TNFRSF10B, H2BC11, TSPAN13, HMGB3, HNRNPA2B1, MPIG6B, IL13RA1, APOBEC3B, FHIP2B, ANKZF1, MAD2L1, JCAD, H4C6, APOBEC2, NIPAL4, AURKB, MRPS25, PRELID1, KIF20A, ANKMY2, CDC50A, APOBEC3A, APOBEC3C, APOBEC1, TSPAN15

Column: 41526_2025_508_MOESM2_ESM.xlsx-Gene-Name
Genes (168): CCND1, PDPN, APOBEC2, KIF23, EP300, FYN, CD40, BCL2, MDM2, APOBEC3A, FDXR, ZNF598, RPS27A, BTG3, NDC80, ACTA2, CHEK1, APOBEC3H, NCAPG, MYCN, GLS2, CTNNB1, ALCAM, MRPS25, ANKMY2, TOP2A, BUB1B, PLXNA2, APOBEC4, SMAD4, SESN1, JCAD, CD40LG, BIRC5, FHIP2B, CDA, TNFSF4, PRPF8, CDC20, COX17, EI24, MAD2L1, GNG13, HDAC1, ASPM, CDCA2, ISG20, ASCC3, ABCC1, ASCC1, CDC45, SP1, FCER1G, GP6, RAD54L, H2BC11, HIF1A, BMP2, ANKZF1, HNRNPA2B1, TP53I3, PERP, CD4, KIF11, CD276, CDKN1A, ALKBH3, APOBEC1, ELOC, PHPT1, XPC, MAPK3, CCNB1, ASTN2, APOBEC3B, ZMAT3, ASCC2, RAD51, BAX, NEMF, SNX13, BUB1, CHCHD4, CD8A, CDK4, PRELID1, PCLAF, ELOB, SOX2, GADD45A, CD27, KIF2C, H4C8, TP53, RNF7, CDCA8, UGCG, DLGAP5, AURKB, TRIAP1, CLEC1B, MPIG6B, SMAD3, EXO1, MCM10, H4C6, BZW2, PI4K2B, POLH, DDB2, DR1, NOTCH3, TSPAN15, PLK2, IL13RA1, MLC1, CCNB2, AEN, NTRK3, PCNA, CEBPB, APOBEC3C, CD70, HSPA4, TNFSF9, KIF20A, PRELID3A, LYN, TNFRSF10B, SIRT1, TWSG1, SYK, CDK1, EEF1G, CDC50A, RHOA, UBC, CDC25C, CCNG1, TNFRSF4, A1CF, USF1, PTPN11, HMGB3, CKB, CCNA2, BRCA1, CUL5, BBC3, CTNS, SRF, ATM, CDC5L, PLK1, MCM2, YBX2, TRIP4, COX19, TTK, AURKA, NIPAL4, TSPAN13, AAMP, PTPN6, RPS27L, TNF, RPA1, VWCE
